Paper: PMC4393623
Source: Rummagene, which extracts columns of genes from supplementary tables. Genes are given as human symbols even where the study used another organism, and not in the table's order.

Column: 40364_2015_31_MOESM2_ESM.pdf-1-n_a_intergenic; 40364_2015_31_MOESM4_ESM.pdf-1-HCN1
Genes (6): DSG3, EFR3A, ISM1, ADISSP, DPP10, PARVG
